Paper: PMC12625517
Source: Rummagene, which extracts columns of genes from supplementary tables. Genes are given as human symbols even where the study used another organism, and not in the table's order.

Column: 12864_2025_Article_12265.nxml-Table_4-Associated_gene_name
Genes (14): MT-ND1, MT-CO3, CYCS, MT-CYB, ATP5MG, MT-ND2, REXO2, SDHC, ATP5F1B, SDHA, POLRMT, MT-ND4, MT-ND6, OMA1
